Paper: PMC4727884
Source: Rummagene, which extracts columns of genes from supplementary tables. Genes are given as human symbols even where the study used another organism, and not in the table's order.

Column: pgen.1005793.s017.xlsx-iPSCs_one_replicate-Gene_Name; pgen.1005793.s017.xlsx-iPSCs_one_replicate-Ensembl_Gene_Name
Caption: combinations and overall, found six genes that were classified as DE (FDR 5%; see **S4 Table**)  Differential gene expression results with single L-iPSC replicate.These are the only genes identified as DE (FDR 5%) when we used only one L-iPSC replicate per individual. The ‘number of times DE’ is the sum of times the gene had been classified as DE across all 81 possible combinations of comparisons involving a single replicate.(XLSX)  Click here for additional data file
Genes (6): FAM120A NMU INPP5F SOX21 PNPO LEFTY1
